Gene lists read by software from the paper's tables and supplementary files (Rummagene). Names were converted to human gene symbols, whatever the organism studied; row order is not kept.

Genes (26): ABTB1, AQR, BBC3, CCS, COX6A2, DUSP15, EDC4, FAM174C, FOXS1, FXN, GPR78, GPSM3, H1-2, LIPE, MPST, NEUROG3, OLIG1, PCSK1N, PINK1, PMEPA1, PRRC2C, RBM6, SCML4, SRGAP3, SSC4D, TST
Column: 1471-2105-9-361.nxml--Gene_Symbol
Caption: 1, together with the number of genes which are selected by both methods. Table **2**  Description of genes selected by t-test or CASh (n = 28)OLIG1NEUROG3TSTBAT2D1BBC3HIST1H1CGPSM3PINK1GPR78DUSP15SCML4MPSTLIPETIP39PCSK1NFKHL18unknownCOX6A2AQRFXNTMEPAISRGAP3SRCRB4DABTB1RBM6C19orf24RCD-8CCS

Paper: PMC2556684
